Paper: PMC9372720
Gene lists read by software from the paper's tables and supplementary files (Rummagene). Names were converted to human gene symbols, whatever the organism studied; row order is not kept.

Column: fimmu-13-928252.nxml--Gene
Caption: responsible for the disease (see Discussion). Additional variants were indeed identified in 6 genes (**Table 3**)  List of potentially interesting variants identified by whole exome-sequencingL1CAMEXOC3L4TDRD9DDHD2SVEP1TTC22MED14
Genes (7): DDHD2, EXOC3L4, L1CAM, MED14, SVEP1, TDRD9, TTC22
